Paper: PMC7738565
Gene lists read by software from the paper's tables and supplementary files (Rummagene). Names were converted to human gene symbols, whatever the organism studied; row order is not kept.

Column: fgene-11-583316.nxml--Gene_symbol
Caption: details of DEGs in credible miRNA–mRNA regulatory networks in spina bifida are shown in **Table 2**  DEGs in the confirmed miRNA-mRNA regulatory networksZNF556P2RY2SPAG1CYR61SYNPO2YOD1RORACCDC69ABHD5SLC7A2TSPAN6LRRC1AGBL2TTC22PROSER2PPP1R14CGPRC5ATSC22D2SLC7A11YES1PEG10NT5C3AWASLJMYFOXC1CNKSR3NCKAP1LABCG2KCND3RHBDF2EMP3HPCAL1C2RASGRP3SYT4SOX11GRIK3DAB2CRMP1
Genes (39): ABCG2, ABHD5, AGBL2, C2, CCDC69, CCN1, CNKSR3, CRMP1, DAB2, EMP3, FOXC1, GPRC5A, GRIK3, HPCAL1, JMY, KCND3, LRRC1, NCKAP1L, NT5C3A, P2RY2, PEG10, PPP1R14C, PROSER2, RASGRP3, RHBDF2, RORA, SLC7A11, SLC7A2, SOX11, SPAG1, SYNPO2, SYT4, TSC22D2, TSPAN6, TTC22, WASL, YES1, YOD1, ZNF556
